Gene lists read by software from the paper's tables and supplementary files (Rummagene). Names were converted to human gene symbols, whatever the organism studied; row order is not kept.

Genes (217): F3, UBE2E2, GPX8, DTL, CXCL12, DECR1, CCN2, PDYN, VAT1, LIN28A, APOBEC3C, PKDCC, HELLS, SEC24D, TMEM54, CHAC1, MT-ND6, SEL1L3, GJA1, FHL2, COL14A1, TNNI3, NRP2, TUBA1A, B3GALNT1, C1orf54, ALCAM, SMIM24, TAGLN, NLGN4X, DSCC1, FLT1, NT5DC1, ITGA6, HLA-DRA, TPM2, HLA-DRB1, CRYM, H1-3, USP44, NPW, TMT1B, STX3, S100A4, CTHRC1, PRTG, PODXL, ECE2, CDCA7, RTKN2, DSG2, HRK, VCL, MYL9, PAWR, SLC24A2, NR6A1, ANXA5, F11R, DLGAP5, PLA2G2A, FCGRT, ZDHHC12, S100A6, ZBTB38, TAFA4, RCC2, FST, BUB1, ADI1, ABCA1, DOCK5, MFGE8, FRAT2, RAB25, MARVELD3, PLS3, KRT18, HESX1, SLC7A8, EMP2, CDH1, CDA, LITAF, SLC2A3, RND2, H2BC9, PCDH18, PAQR6, C16orf89, P3H2, MCM3, CLDN7, CENPW, CHAF1B, GAL, DNMT3B, ARHGAP18, E2F1, OIP5, PLAAT3, S100A11, CLDN6, GPATCH4, L1TD1, CIP2A, SERPINB9, RIT2, HTRA1, NKX1-2, HJURP, FOXH1, BST2, PTPRK, STC2, COL9A1, QPRT, EIF1, B3GNT7, GPR176, SLC16A10, ASPM, HLA-DRB5, CRIPTO, SOX4, ANXA2, ROR1, FSTL1, NR3C1, KRT8, MFAP2, INPP5F, CLSPN, TUBB2B, CENPU, RGS5, HLA-C, HMGN5, UNC5B, BCAT1, POU5F1, LTBP1, SUCLG2, C6orf141, LIN28B, RAD51AP1, FANCI, PERP, PHACTR2, ANOS1, S100A13, MND1, PLK1, EPHA4, WDHD1, PDLIM1, TRIM71, ICA1, PIF1, CYP2S1, TGFB2, PKMYT1, CCNE2, PLP2, GPR160, VGLL3, LRATD2, SYPL1, DSP, YBX3, MAP1B, SERPINF1, KRTCAP3, MIS18BP1, CACHD1, APOA2, TCP10L, NCAPH, BCL2L12, S100A10, TMEM255A, CDCA7L, GJC3, TK1, UPP1, DHFR, GYPC, MGST1, SHISA9, LSR, CDC6, TIMP1, IFITM3, NFE2L3, GCNT1, PYCARD, RBPMS2, COL1A1, PMAIP1, SLC16A1, DMKN, ANXA11, FOXM1, HTATIP2, EPCAM, TNNT1, TSTD1, COL1A2, CCL2, DSN1, MMP2, APOE, GPRC5B, RARRES2, LRRN1, DNAJC15, SOCS3
Column: mmc2.xlsx-chimpanzee_1-gene
Caption: any human cells. To understand the functional relevance of these two sets of cells (**Data S1**)  Data S1. Marker genes of two chimpanzee organoids specific clusters, related to Figure 3

Genes (198): SCN3A, PPP3CA, PSD3, NRP2, PCDH19, SATB2, SLA, PTPRN2, ATP9A, GRM5, DNER, NAV3, SHC3, PAK3, CCBE1, PEX5L, HDAC9, NRXN1, BACH2, TMEM132A, GRIA2, NEUROD2, GABBR2, SEZ6L, FRMPD4, GRIN2B, PRNP, CELF2, KHDRBS3, ATP8A2, CSRNP3, ARFGEF3, NEGR1, SLCO3A1, CCKBR, LRRTM4, MYT1L, DSEL, FGF12, TENM1, APC, B3GALT6, DOK6, VSTM2L, EPHA5, SV2A, STMN2, NKAIN2, SERPINI1, CAMKV, CHL1, OSBPL6, AFF2, LINGO1, GRIK2, NRCAM, PCLO, GABRB3, PAK6, CACNG8, ANK3, PPM1L, KLHL29, BHLHE22, MAP2, ATP1A3, SCN3B, PTPRD, RPRM, GAREM1, PPP1R14C, KIF5C, SCG3, REEP1, SPHKAP, SYT13, SLIT1, KIDINS220, TNR, DLG2, GPM6A, ELMOD1, RTN1, NCAN, CYRIA, PTPRZ1, TMEM108, CADM2, OPCML, DAB1, PLPPR2, SRGAP1, TSPAN7, MGAT4C, SLITRK4, LMO3, DPYSL3, IGSF3, NBL1, SLN, ZBTB18, CD81, SYT1, PHACTR1, CACNA2D1, IDS, GABRA2, SV2B, DLGAP1, PRKCB, NETO2, KIRREL3, DCLK1, NTS, LRRC7, PLXNA4, SYP, GPR22, CLCN4, ARAP2, NEUROD6, MPPED1, R3HDM1, EVL, ADCY1, GLRA2, SLC6A15, NFIB, SLC24A2, ARPP21, DCX, SHTN1, FAM3C, CNTN1, LPL, CXADR, GAS7, ARHGDIG, PODXL2, CLASP1, HS6ST3, NEO1, SPTAN1, DST, GRIA3, B3GALT2, ART3, PLPPR1, SLC35F1, APLP1, GABRB1, GABRA4, CLMP, TMEM150C, SOBP, NWD2, KCNV1, FRRS1L, ASAH1, SYT4, MAPT, PTPRO, FRMD3, SLC8A1, CHD5, TAFA1, SCD5, NLGN1, CHRDL1, PBX1, CHD3, CAMK2B, GUCY1A2, ROBO1, FAT3, TMOD2, NELL2, ANK2, LY6H, VSTM2B, THSD7A, CNR1, NBEA, SCN2A, IGFBP2, JAKMIP1, NCAM1, ROBO2, FLRT2, CACNA1E, XKR4, RORB, MEF2C, LMO7, ZEB2, NRXN2, SPTBN1, ENC1
Column: mmc2.xlsx-chimpanzee_2-gene
Caption: any human cells. To understand the functional relevance of these two sets of cells (**Data S1**)  Data S1. Marker genes of two chimpanzee organoids specific clusters, related to Figure 3

Genes (1505): PPP1R1B, PAWR, PCSK6, PCDH9, FBXO32, FLI1, MGAT1, MAGOHB, SP9, CGAS, LSR, FOXP1, CDYL, EGR3, MMRN2, CASP4, ST8SIA3, CADM2, SLC4A4, SLC26A2, CAPN2, UTY, RGS5, CYP46A1, PALM2AKAP2, CLEC14A, PROX1, FAM89A, ITSN1, SOX1, PEX5L, SLC12A2, LRRK2, PDK4, KLHDC1, SSTR2, SMARCA2, RASSF3, XRCC2, SLA, PALLD, LMO3, NR2F2, CSMD2, EDNRB, ERICH3, TULP3, TACR1, SYNDIG1, DNAI7, CNR1, IFI6, ADGRD1, CCDC138, KCNH3, TMEM17, MKNK1, CTNNA1, DRC11, SLITRK6, PCDHGA12, GRIK3, GEN1, MYBL1, POLD3, CCDC88C, NID1, ZFP36L2, NIPAL3, LHFPL2, ECM2, SAMD15, RIMS4, PDZRN4, COBL, GRM7, PLCE1, TBX3, PABIR2, CLEC3B, TMT1A, MGME1, SLCO3A1, CHRDL1, TENM3, CNTNAP2, LRFN2, TNFRSF1B, DLX6, DST, ST3GAL5, GIMAP4, PPP2R5A, ZFP36L1, ZIC5, ILDR2, BUD13, OLFM3, CSRNP1, KIAA1671, DLX2, MYO5C, LRRIQ1, RSPO3, GLIS3, NEFL, S100B, SAMD4A, SGSM1, ALPK1, APLN, TPX2, ASTN2, PRDM1, SPDL1, GCFC2, HSPA12B, GADD45A, ZFHX3, ANK3, FAM222A, ARL1, TCF7L1, SLC3A2, SATB2, GABRA2, ST18, PTN, ARHGAP12, LMO2, DLGAP5, HSBP1L1, SEMA6D, SLC46A3, SOX2, PRR5L, STK3, GMFG, ARHGAP31, ANGPTL4, CTSZ, NR4A1, MPP1, COL3A1, TRAM2, SLC38A11, CXCL12, LIN9, MGST2, LRP4, USP24, EPB41L4A, NXN, COL4A2, BHLHE40, HAPLN1, TGFB1, PCSK5, CENPC, TLR4, CCK, FOXC1, ZBTB20, UNC13C, MDN1, LXN, GEM, PDGFB, KANK3, CKAP2L, ECHDC2, CLMP, ZNF426, ETAA1, STAT3, BTN2A2, CEP135, CCDC141, RBMS3, NET1, RASAL2, GCC2, SLC7A3, ENTPD1, MFNG, CMTM8, THSD1, DSP, UNC80, BEND4, RNASET2, EGFR, ZEB1, CYP4X1, N4BP3, CEP70, HS6ST2, MAST4, MGST1, BCL6B, NRXN3, FRMD4B, MCCC2, ARHGAP18, C1S, CPD, SAV1, CACNG8, SFMBT1, ELN, IFNAR2, NFKB1, HBEGF, FANCM, FRY, PPP1R14A, SPECC1, HIGD1B, CYP20A1, SETD7, ESCO2, FAM184A, TOP2A, APOL2, R3HDM1, CDH1, TFPI, TENM2, TEX15, SLITRK1, SLC25A24, TAC3, MCM8, CES4A, PCDH17, CCDC30, FOS, SMC5, PHLPP1, FGD5, DENND3, TYMS, TIMP1, PALD1, TRPM3, CENPU, HOOK1, PRRX1, CREB5, HAUS6, CEP44, SLC2A3, PLCB4, SLC35G2, GRAMD2B, ACTA2, ERBB4, SLC24A1, NFE2L2, LTBP4, CNTNAP4, MATN2, ZIC1, MFGE8, LYL1, FBN1, KTN1, PSD3, PTPN11, GNS, G6PC3, NOSTRIN, FGFR1OP2, MAGI2, CYB5D2, ARID5B, CALN1, PPP1R17, CSGALNACT1, EIF1AY, CACNA2D3, CDH8, CD34, DAB2, ALCAM, FGF17, SH2B3, SLC39A8, VWC2, FJX1, CDH10, ATAD5, PDXK, MIS18A, BCAS1, KCNAB1, SLC2A1, KIZ, NEK7, ST8SIA4, HEXB, KIF23, BRINP2, PDE1C, MTUS1, GULP1, ACSL6, MFSD6, FIBIN, PTAR1, HSPA4L, GABRB2, VEPH1, MDGA2, PLXND1, MYLIP, SEMA6B, SPOCK2, LRRC4C, HEG1, ADAM28, KDM5D, CALD1, APOLD1, APOL4, MAP7, OSBPL10, FAM120A, SLC39A10, ZFY, RAPGEF4, EOGT, GLT8D2, FLT4, ABCC9, ANTXR2, CNTN1, TMEM214, ST8SIA5, CCDC191, NES, VSTM2A, TFRC, SPRY4, SOX7, SLFN5, CXCL14, DNAH7, FBXO43, IGFBP7, SLN, LGI4, ADAMTS1, ERBIN, TIE1, PLLP, RORA, CTSB, NFIA, ITSN2, DYNC2LI1, DOCK10, ZBTB1, IFIT3, TBC1D5, PAX6, DOCK11, DIO2, TEK, PTPRR, FSTL1, BIN1, MEF2C, GAD1, MERTK, PTTG1IP, LDLRAD3, YPEL2, WWP1, ITGA1, NCAPG2, SMC2, HTR1A, DOCK1, SEMA3G, SYNPR, DDB2, NEUROD6, MICAL2, RILPL2, DTL, INHBA, CPLX2, KCTD16, QKI, MCC, ARHGAP5, SLCO1A2, SHANK3, FAM124B, PPARGC1B, TOX, SFRP1, OPCML, CD93, TPD52, MESD, TMEM263, RASGRP3, MYO10, CCDC25, NRP2, KIF14, ID3, NKD1, NHSL2, EPB41L2, GRIN2A, PPM1H, PLIN2, VASP, TIAM1, STXBP5L, TLE1, TOPBP1, FGFR1, PHLDB2, CNIH4, BCAN, RSRC1, PEA15, ELFN1, ACKR3, IQSEC1, LPCAT2, PHF11, SORCS1, ITGAV, ANXA5, TNK2, EGFL7, NEFM, ADGRF5, PARP8, A2M, CPNE2, SMC3, SCGN, XPC, ETV6, CPAP, GFRA2, KLHL3, NT5DC1, CFAP221, CAVIN2, ANGPT1, GRM5, JAG1, IRF1, ADM2, TBL1X, ARHGAP20, ALPL, SYTL5, CHSY3, GATA2, RELL1, EEA1, CCDC150, CLDN5, ADAM9, NRCAM, ADD3, SLC41A2, TSPAN4, SCAF11, HDAC1, CTSC, RALB, KIAA1217, CMC2, GRIK2, ATP1A2, KCNT2, SNAP23, RND3, VCAN, ID4, SMTN, FAT4, CELF4, NRG3, OXR1, GABRG3, MALT1, HMMR, TFDP2, LMCD1, GRIK1, MAGI1, IFT74, SYCP2, NBL1, RCSD1, CDKN3, ARL13B, CSPG5, FST, SYNE2, ELF1, TEX9, FCGRT, THSD7A, POT1, VIP, HELLS, DBI, MGAT4C, ANLN, ENOSF1, MYLK, FAM53C, TRIM56, WDHD1, NXPH1, PLAG1, KCNA4, THBD, CADPS, LMO4, EMP2, IER2, BRCA2, HSDL2, GINS1, ATP9B, EPAS1, TEKT2, DCBLD1, SCRG1, MAF, KANK1, CD55, LRRC1, LIMA1, MYCT1, CHRM2, SMAD9, PRUNE2, CHODL, RFTN1, NOTCH2, INPP5D, MIPOL1, COL20A1, CCL2, FAM111A, TRIP10, MORC4, IGFBP5, ZCCHC24, NEUROD4, KHDRBS3, KBTBD3, SLC7A11, BMP2, RECQL4, C5orf34, SIPA1L1, NTNG2, NCAM2, ADAMTSL3, POU3F2, IFI44, PLS3, SYNE1, ATP1B1, ANKRD35, WWTR1, PRELP, KAT2B, ESYT2, FNDC3B, NR2E1, DLX1, FHL3, PMP2, HOPX, EGR2, BBX, SGK1, VWA1, MLEC, INHBB, MYO16, LRP1B, ACSBG1, SERPINB6, KCNK10, OSBPL3, AFG2A, TM4SF18, SPON2, AGAP1, TEAD1, GPX7, GALNT15, GRIA4, MITF, PDZRN3, ADAMTS5, NHERF2, MAN2A1, SLC30A1, LAPTM5, PCDH7, ZNF366, ABLIM1, NECAP2, DIPK2B, EVI5, ZNF385B, NHS, PEAK1, EBF1, S100A10, CACNA1E, SAXO6, CST3, FBXO5, NHLH1, NGLY1, RBMS1, AJAP1, CNTRL, COBLL1, COL11A1, PAPSS2, CNTLN, APOD, MYO3A, SMARCA5, RIPOR2, KCNJ2, KCND2, DLC1, PLSCR1, PECAM1, CNP, DOCK9, ITGB8, SLC7A5, XAF1, CCM2L, KIF13A, SLC16A1, DGKH, ZNF385D, CDK6, H1-4, NFIB, RPS6KA3, EGLN1, RASIP1, PEG3, MAPK10, GPD1, MACROD2, OXTR, PLEKHH2, PDE8A, JCAD, SOX4, DMD, MECOM, PARD3, EGLN3, C5, MCAM, RUNX1T1, ABCA5, JAM2, SETX, OLFML3, BGN, KCNV1, SESN3, ADGRG2, TTK, KIF15, SHROOM1, PCOLCE2, CAVIN1, PROM1, TSHZ1, ATP6V1E2, NCKAP5, ZNF704, BTG2, CDK2AP2, ENDOD1, LUZP2, CDK17, NEDD4, NPAS1, IQSEC2, RPS6KA2, CFLAR, MAGT1, ADAMTS6, POU6F2, PDE5A, RORB, ERG, ARPP21, SIPA1L2, GIMAP7, HSPB1, EZR, NIBAN1, GOLIM4, PURG, CLDN11, THSD7B, DHTKD1, LGALS3, ARFGEF3, FAM107A, GRIA2, UFSP2, POU2F1, ZNF107, PIK3R6, SCN2A, CRYBG3, ANKRD29, KRI1, SATB1, DIRAS3, CFAP251, AKAP5, TGFBR2, RYR2, ADM, DCLK2, ENC1, BEND7, RAMP2, FAM111B, TCF3, ROBO4, APLNR, ITGB1, SLC29A1, OTX1, TGFB1I1, FZD4, FAT1, USP45, DUSP16, KDM3A, TESC, CACNA1A, SYT17, FYB1, NR4A2, MPDZ, KCNC4, TGM2, BCHE, LPP, PNCK, FOCAD, KIF20B, RGS6, CENPK, LGALS1, RAB3B, REEP3, MBNL2, CEP295, ERLIN1, SVIL, STXBP4, SOX6, FITM2, SPRY1, PTPRT, PLEKHA6, SPART, MAFB, TNFRSF19, MANEA, GGTA1, STXBP6, CPEB2, ZNF804B, TES, MTUS2, BCAM, CSMD3, CRH, NUSAP1, ITGA5, LUZP1, KRT222, JUN, MYH9, GAD2, ADARB2, PRMT8, ACADL, PENK, SLC44A1, NNAT, DKK1, ARRDC4, MYO1B, TANC1, PCDH1, SLC30A10, SPARCL1, CKAP2, PHIP, ETS2, EFNA5, LIMCH1, NDC80, C3, LPL, ATAD2, DUSP5, POLE2, REPS2, PON2, CDC14A, TAGLN, HAUS8, SULT1C4, PODXL, HES1, PPFIBP1, LAMB1, VCL, TOR1AIP1, MYL9, FAM43A, GIMAP8, PLAUR, LAMA4, GRIP2, RGCC, ACE, NEK2, ADGRL4, OSBPL1A, RHOJ, ECM1, MDFIC, NETO1, NEGR1, LRRTM4, LRRC2, MBP, SERPINI1, ITIH5, MIA3, TCHP, PLOD2, PCDH15, PCGF5, SREK1, PRC1, GSN, PTPRZ1, GPRC5B, QPRT, REST, KNTC1, TENM1, TSHZ2, RAB3IP, TP53I3, ITPRID2, PRKCH, SGO2, CHST2, PCDH12, C21orf58, ARHGAP29, MBNL1, CCDC181, KIF11, APPL2, PBK, COL24A1, RRBP1, RASSF8, RAI14, NEB, SOX17, NT5DC3, KCNB1, CRIM1, SCARB1, KCNC2, GGT5, ANXA1, HCRTR2, THAP9, SOX18, ZNF621, LHFPL3, VSNL1, ARHGAP44, CHST15, EIF3B, SASS6, NHLH2, NOD1, FOXQ1, DNAAF5, ANGPT2, GRK3, REV3L, USP9Y, USHBP1, EFNA1, TAGLN2, ANKRD6, TSPYL2, TF, IL1B, MKI67, GUCY1A1, MIS18BP1, ACSS1, SLC1A3, DENND2A, GABRB1, ZGRF1, LRRC17, IGFBP4, BTG1, GALNT18, SIAH3, XKR4, B3GLCT, RAB3GAP2, PLAAT3, LIN54, ADGRG6, ITPR2, SHD, RRAS, DDIAS, ABCG2, NCAPD3, CLUL1, PROCR, WNT7B, NUCKS1, NRG1, NUP107, COXFA4L2, PTPRM, ABCB1, RBBP8, PLEKHH1, FAM171B, STK31, PGM3, KCNH5, MT2A, IRF3, SNX9, ARX, GABRG1, STAG2, SOX9, PHACTR2, DCN, SMAD3, ESAM, C18orf54, NCAPG, ZC3H12B, CAV2, LMO7, ST8SIA6, DGKB, TMEM131L, SWAP70, CACNA1C, ICAM2, HIVEP1, PCLO, APOE, SP8, PPARD, AKNA, SLC26A4, TMX1, ADAMTS9, SPICE1, SDK2, TRHDE, MMS22L, PRKCB, TMEFF2, PRKCA, TTC23L, ENPP5, SLITRK5, GRIN2B, SP100, PGAP4, B3GALNT2, SLC32A1, RGS16, UTRN, PBX3, GTSE1, PACRGL, NRXN1, IGF1, EZH2, NMI, TRPC4, HSPA12A, RBL1, SLC24A2, NXPH2, SAT1, SYT6, NECAB1, WDPCP, CKMT2, HTRA1, MSRB3, EOMES, ZNF608, CCDC77, ROBO2, FRZB, CCDC18, PCNX2, TNR, LSAMP, MAP9, RABGAP1L, RGN, TNS1, NPAS3, USP53, CCDC3, CDCA7, CYYR1, S1PR1, SYNGR2, LEPROT, LARP7, DOCK4, TGIF2, PIP5K1B, WASF2, DPYD, LAMB2, SOCS2, CNTN3, RIMS2, COL12A1, PPM1M, SAMD5, ECSCR, AFF1, PTPN13, CALB2, SLCO2B1, NOTCH3, HMGA2, NECTIN3, FAM135B, ARHGAP26, UBXN2A, RAB13, NUF2, NPY, COL9A1, COL4A1, PCDH10, SMAD5, ADAM11, SLITRK4, FLT1, LHX6, BAMBI, PREX1, PIM1, KLF4, CRB1, AFAP1L1, MBD2, TGFB2, SIRT2, ZNF620, CDK1, TMEM165, VIM, MAP3K11, CLGN, ACOT11, LTBP1, GALNT7, UACA, HMGN5, RPH3A, NRP1, JUNB, CXCR4, PAG1, NRIP3, GLRA3, PTPN14, TMEM178A, SV2B, CDH18, IL1RAP, HERC6, TMEM123, FGFR2, ELAPOR2, SPHK1, FRMD6, CHD7, CAST, PTPRG, SLITRK3, ABLIM3, DKK2, CASP6, NEURL1B, FOXO1, SLC4A10, TACC1, TLCD4, AFAP1L2, IGSF10, FNDC5, FOSB, ARHGEF28, ING3, LAYN, PLXDC1, THRB, ETV1, TRAF3IP2, ZFP36, MYT1L, TACC3, BUB1B, MCM10, SEMA6A, PLEKHA7, RAD18, ARHGDIB, CENPE, PLXNA4, FOXS1, IQGAP1, SLC38A3, PRKG1, BMP3, CASP10, PRDM5, PLEKHA1, EGR1, SLC40A1, QPCT, LEF1, C1orf54, PCSK2, GNG11, LIFR, KITLG, SMC4, ECE1, POLA1, NGFR, OLIG1, PCP4, VWF, DENND2C, PRKAA2, HMCN1, RASGEF1B, TSC22D3, KRABD1, HIBCH, CCN2, CANT1, THBS1, CD109, PIK3C2A, NTF3, L3MBTL3, COL5A2, SEMA3E, HTR2A, HSPG2, EDNRA, BRINP1, LAMC1, TET1, FRAS1, SRBD1, ATF3, RCAN3, MMP25, CAV1, CXXC4, HBB, CEP57L1, ARPC1B, TM4SF1, PKP4, PLXDC2, RGS7, DACH1, PTGR3, PHLDA1, DSN1, EMCN, ETS1, MKLN1, CCDC80, UNC5B, PTPRB, COL1A2, SMAD7, DPP7, SST, SEMA5B, CENPF, SPOCK1, CYSLTR2, CD82, CDT1, PHF21B, IFI16, PREX2, SPARC, FAXDC2, EVI2A, NID2, DDX3Y, SPON1, MAP4K2, GPCPD1, GAS2L3, TPST2, STXBP3, ABCA1, SEMA5A, FILIP1, CNTN4, NTM, SRGN, COL27A1, AHNAK, TLE4, PAM, FILIP1L, DGKE, LAMB3, TMEM204, RGS10, SIPA1, YES1, HIPK3, E2F7, ACTN1, ZNF536, TMC7, FIGN, FANCI, HMGB2, SLC7A1, LMNA, TBC1D4, CBLN4, SLC1A6, SNTG1, ZIC2, RHOC, DEPP1, NTRK2, SH3D19, RAPGEF3, SLC7A8, SPATS2L, CALCRL, CEP128, H1-2, LPAR6, CTHRC1, SPRY2, KIT, PCDH19, CADPS2, ITGA2, WLS, ZNF827, RAD51B, PDGFRB, CCDC159, SPHKAP, LRP10, GPR22, RPGR, SAMD8, MGAT4A, TCIM, PLCB1, CRYM, ZFHX4, NFKBIZ, DUSP6, CCDC15, ADGRA2, GAS1, PDZD2, CCDC148, TNS3, NLGN4Y, CD81, ARHGAP42, PARP4, FKBP5, MAML2, TNS2, MEIS2, RXRA, SHISA6, ACBD5, LAMP2, TTF2, NR1D2, TP53I13, CTSS, SLC25A37, ACTN4, EMP1, IL6ST, PARP9, PLP1, PCDH18, BRCA1, TNFSF10, CLIC2, KIF1C, SGIP1, ERICH5, JAK1, NCOA7, GMNN, ITPRIPL2, OSTN, SFT2D2, VAMP3, LRRN3, CACNB4, ARAP2, SNTB2, SLF2, BAZ1A, RAPGEF5, KCNMA1, INTU, SAMD9L, TLN1, OTOR, ERVMER34-1, TAC1, DIAPH2, ANXA6, PRCP, ZBTB16, HADHB, TSGA10, WDR41, EFCAB14, SYTL2, PAQR6, CCN1, ESRRG, FN1, PARP14, STK24, CLSPN, IFI44L, DDR2, ACTN2, BIRC5, TANC2, SULF1, CD58, SYT1, DAPK1, CAAP1, OLIG2, INPP4B, CDC42BPA, S100A16, SLC36A1, CEP112, KDR, CDH5, SUCLG2, STING1, ACTL6A, KCNJ8, PRR11, BCL11B, ITGA6, ATRNL1, VAMP5, HHEX, CLU, CEP152, CA10, DNMBP, SPP1, KLHL5, SOX5, IQGAP2, HNRNPM, PMEPA1, FOXF1, KCTD12, KLF9, CA2, ELK3, FSIP1, FBXW7, CLIC5, PNOC, DIAPH3, NAV3, FHOD1, MOB3B, SHE, ATF7IP2, CCDC152, SHISA7, PPP1R13B, ANGPTL1, PLEKHG1, ASPM, FZD6, WWC3, SERTAD4, ANKH, METTL21A, SORT1, SLC6A1, SCN9A, NEBL, TSPAN9, STAB1, CD2AP, E2F8, EFHD2, PPM1J, SERPINH1, TCF7L2, CASKIN2, URI1, HMGN2, WNT5A, PXDC1, POLQ, SASH1, CCND1, GADD45B, TOX2, QSOX1, ZMAT3, ACVRL1, ITM2A, NR3C1, CCNB1, RNASE1, CDO1, UGT8, SIN3A, SRARP, WDR17, SCN1A, FOXP2, CDCA7L, DLX5, EMX2, EHD4
Column: mmc4.xlsx-Sheet1-this_list_contains_all_the_genes_we_identified_as_brain_related_genes
Caption: **Data 3**  Data S3. 1,533 human brain development-related genes, related to STAR Methods

Genes (1045): KIF21B, DYNLL2, KTN1, RAC1, UBE2T, BRD9, MYCBP2, AP2B1, LRP8, TAC1, ERCC1, NUDT4, RNF187, CCT2, NCAN, POMP, FAM171B, COX6B1, SRP9, CDC42, RPL32, BCL11B, USP15, JTB, PARK7, CLSTN3, EID1, UBA1, MED13L, BCL11A, BCAN, MGST3, EFNB2, TBCB, FSCN1, TTYH1, CCDC167, FOXG1, GNB2, RPS2, GTF2H5, IER2, RPL10A, PTGES3, XPR1, IRF2BPL, NAP1L1, CSNK1A1, ARL6IP4, NFKBIL1, CDO1, IP6K2, NASP, COX5A, HNRNPUL1, SEC31A, EIF5A, CPE, SCG2, IK, MAP1LC3B, HMGB2, PRC1, TRIM2, YBX1, GSTA4, LRRC59, AP1S1, PDAP1, MTPN, ABI2, EFNB3, SNRPN, UBE2D2, MAPT, RPS12, SOX9, SSTR2, SLC25A36, SRSF9, PSMB2, MKI67, NDUFB1, THSD7A, CELF4, LSM4, NDRG4, CLK1, NFIA, MECP2, TRIAP1, B2M, ARID4A, HNRNPH1, SUB1, HMGXB4, CALM2, ZNF292, RPL36A, ATP6V0B, RAD23A, PRPF6, GNG2, MAPK10, NDUFA13, MTF2, RAB1A, CCDC88A, RCN2, VBP1, PDIA6, RERE, FZD3, SCG5, DICER1, NEFM, SON, ST13, MZT2A, RPA3, UBE2D3, SKP1, ZNF770, PPFIA2, HSPA1A, MDH1, ARL4C, NR2F1, CCNL2, XRCC5, DCTN1, MAGOH, MRPS21, ZBTB20, PTOV1, MARK3, TMSB15A, SOX3, PNRC1, BEX2, CCNB1IP1, MZT2B, SNRPA1, SLC17A7, DDR1, RPL27, TSPAN3, RHEB, SRSF6, NEUROD6, MAP2, RTN1, HM13, EIF3L, SEC11C, KLHL28, PPP2CA, RAB7A, NDUFB2, BSG, DDX17, ATP6V1F, NDUFB10, NAA38, PTMS, PTPRA, FAM162A, C6orf62, AKAP8L, ENO1, MYO10, SPAG9, TCEA2, TMEM222, RBM26, ZNF532, RDH11, EIF4EBP1, EIF4A1, PBX1, TOP2A, CHTOP, SLC25A6, CCNG1, PON2, DGUOK, HNRNPC, PRELID1, MYT1L, RSBN1L, UBE2I, PDE1A, BPTF, COX7B, ABCF1, NDUFB4, EIF4A2, PRPF38B, COX7A2, DNAJC8, TMEM161B, NUDT3, RBM42, NES, UBE2V2, CALD1, VCAN, POU3F3, YRDC, SNX6, OLA1, HSP90B1, CNR1, SNRPG, ATP6V0E1, TUBA1B, ATF4, CTNNA2, OGT, RAB6B, CYCS, PPP1R7, TMED9, RBMX, CLIP3, TPT1, PSMB1, RPL41, MAD2L1, CBX3, PTP4A2, PRRC2C, DAAM1, MYL6, PGK1, EIF3J, RCOR3, ACVR2A, PSMD3, CCT5, PSMD4, ABRACL, NUCLEOLIN, MAGED2, PFN1, KIDINS220, NDUFA5, USP11, NACA, KPNB1, AUTS2, RSL1D1, SRRM1, PTPRS, MRPL42, PNN, SAT1, SEC62, RANBP1, PPP2R1A, APP, AMER2, IDS, POLR2J, TULP4, SMARCB1, PDS5B, MAP7D1, THRAP3, SNRNP27, DYNC1H1, HES6, MYL12B, EIF5B, SCOC, RNF126, NOP58, CLU, UBE2E3, CENPF, USP22, TERF2IP, GCSH, VAMP2, PTBP1, TRA2A, GPM6B, INSM1, PPHLN1, RPS21, MRPL52, MIF, SUMO3, CMIP, ENC1, PLS3, PCM1, PSMC6, ILF3, ANKRD10, KPNA2, NUCKS1, UPF3A, ARPC2, NDUFV2, THOC2, TNRC6C, KLF7, HOPX, TRMT5, UQCR11, LSM5, CORO2B, CD63, PHLDA1, COX7A2L, PNISR, SERF2, MACF1, WDR43, ATP6V1E1, PFN2, ID3, EEF2, RABAC1, PTTG1, TOB1, SERBP1, SSBP3, N4BP2L2, ARRDC3, RRN3, UQCRFS1, MORF4L2, ANK2, WDR83OS, PIH1D1, CELF3, DDX23, BZW1, KIF1B, JUN, CXCR4, CSRNP3, UQCC2, CHL1, SAP18, GABARAPL2, COX7C, G3BP1, TMBIM6, TKT, CENPV, HSPA1B, SNRPB2, TRIM28, ASNS, YY1, MLLT11, CDK11B, CREBRF, TANC2, CSRP2, BCL10, ZRANB2, PJA2, KDM5A, CCT8, ETFB, ARL4D, APC, RGS16, SYNCRIP, MARCKSL1, WDR82, BRD4, PAFAH1B1, DOK5, MEAF6, UBE2C, RHOA, KDELR2, OAZ1, AHSA1, ATP1A3, SSU72, TMEM59L, TMEM158, EZR, DTX3, LSM12, OCIAD2, AP1S2, UBC, EEF1A1, SKIL, FAM204A, NDN, SFPQ, TUBB2B, PENK, CELF5, CALM3, CHCHD2, MRPL51, GAPDH, PLEKHB2, COX5B, GPC1, SLC25A3, EMX2, ITFG1, PLD3, TMEM132B, PSMB5, PANK3, EIF1B, CAPZA2, NADK2, KLC1, NME4, CACYBP, TNPO1, RPL26, STRN3, AMD1, PSMA7, DDAH2, UQCRQ, MXD1, RPL22, NPM1, RHBDD2, NICOL1, UQCRH, MAP1B, RAB5C, VAPA, IGFBP5, SERP1, STUB1, PPID, HNRNPDL, SNRPE, GADD45GIP1, LAMTOR5, ABCE1, EIF4E, TOP2B, SOX2, TNPO3, METTL9, KHSRP, DHX9, PIN1, TRMT10C, ZNF428, TRAPPC1, RBP1, MTCH1, SYP, POLR2B, KIF2A, HMGB1, CLTC, DDX3X, PCBP2, SRP14, EIF2S3, ATP1B3, GAP43, PABPN1, VPS35, RSL24D1, KRT10, SV2A, OSBPL2, HSPB1, STMN3, USP33, RBX1, COPS6, ATN1, CEP170, MRPL34, PRR11, NEUROD2, TCF3, GTF2F1, GPBP1, TSPYL2, EIF4G3, RPS4Y1, GTF2I, RPL28, CDKN1A, NHLH1, RPL13, FKBP4, GTF3A, TCF4, TMEM256, IGF2BP2, LAPTM4A, TMEM59, ADNP, SNX3, PCDH9, EIF2S1, PPIB, UQCRC1, COPZ1, RPS19BP1, ACOT7, TNRC6B, TMA7, AAK1, ZBTB18, HNRNPR, SH3BGRL3, PSMA4, PHF14, HES1, RPS26, PKM, NGDN, SNRPD1, CTNNB1, EIF3I, MAGED1, GPR137C, UCHL1, ARPC4, FKBP1A, GABPB1, ID1, RAP2A, PSMA3, PRDX6, QKI, HMGN1, WDR45B, C1orf35, CDKN2D, PEBP1, ALDOA, PEG10, SNRPD2, HERPUD1, RPL29, SRSF2, PLEKHA5, TTC9B, L1CAM, PAFAH1B3, SATB2, ATP6AP2, PTP4A1, CCT4, C1orf122, NSA2, SREBF2, DLX5, SCAND1, CCDC112, PFDN2, IGFBP2, RPS5, CLASP1, NUSAP1, NHP2, GNAS, EWSR1, TUBB4A, CHD9, IGF1R, MAZ, TSC22D2, DAD1, CTNND2, PGAP1, HDAC2, EP300, SGTA, ADD1, POGZ, RPS29, RNF167, TTR, UQCR10, PIN4, SNF8, HNRNPM, RBM39, EMC9, EIF2S2, CALM1, RPL4, SFRP1, PAIP2, TTC3, ENOPH1, ATP6V1A, RPL39, TBR1, TMEM205, TOMM7, AP2M1, PDRG1, LSM7, SOX4, DCXR, CAMKV, SYT4, OAZ2, PEG3, C3orf70, YWHAB, POU3F2, ELAVL4, EIF3K, SLAIN1, CHMP4B, DHX40, TIMP2, COPS3, RPSA, CWC25, NKIRAS2, TSPYL1, ENAH, TMEM11, BAX, GPM6A, DNAJA2, HMGB3, ID2, ARID1B, MORF4L1, GRIA2, ROMO1, PODXL2, DCX, RAN, NME1, RBM25, RPS27, AURKAIP1, FTL, CRMP1, HNRNPU, FUS, PHIP, RPN2, CANX, SETD5, ZFP36L1, YWHAG, BNIP3, RAB3A, HNRNPH2, CCDC28B, ILF2, HSPH1, PCNP, SYT11, UBL5, EPN1, SYNE2, GDI1, R3HDM2, PTBP2, ODC1, PPP1CB, PPM1G, CRABP1, KLHL24, CNTNAP2, LRRC7, TBL1XR1, SRM, CAPZB, NFIX, GNL3, NDUFA3, PPP1CC, TAGLN3, ELAVL3, PTN, DAP3, EMC6, PFDN4, EFNA3, CAMK2N1, ZMYM2, RALY, TRIO, NNAT, SUMO1, PCSK1N, MAPRE2, MCL1, RBM8A, THUMPD1, GPX4, NDUFB3, COX4I1, SPCS1, TSPAN13, DUT, EPM2AIP1, SSR4, MIDN, CTTNBP2, FKBP3, STAU1, ITM2B, HDGF, RNMT, C19orf53, ERH, ARL6IP5, PCBP4, PHB2, CNOT4, SKA2, PRDX2, SRSF7, HERC1, PEA15, CKB, SLC25A5, ID4, DNAJB6, ARF4, METAP2, KANSL1, BCLAF1, NOP10, XBP1, NRXN1, HMGCS1, RPF2, TBCA, HINT1, JUND, NDUFB7, RPL36AL, LARP1, WBP11, NEDD8, GABARAPL1, SNRPF, CUTA, RPS7, BZW2, WTAP, SRSF10, GNAO1, ATOX1, BAZ2B, CAPZA1, SUN2, CSDE1, NDUFA11, PSMB6, SRGAP3, SMARCA4, SCP2, VDAC3, ANAPC11, SRSF3, SEZ6L2, HNRNPD, RABGAP1L, PPDPF, NDUFA6, CCNI, CAMLG, HCFC1, CLASP2, CBS, MEIS2, DST, SBK1, VAT1, ETNK1, RPL19, UBA6, NOVA1, MAD2L2, CCT7, DPYSL3, CHD4, SMIM7, USP10, NDUFA2, RAP2B, PALMD, COXFA4, PPP3CA, DCAF7, PDE4DIP, COX6A1, CSNK1E, HIGD2A, ZNF830, EIF1AX, PSMD2, ENO2, G3BP2, DBI, SYT1, ARGLU1, TARDBP, FDFT1, TNPO2, CHMP2A, DPYSL2, HNRNPL, SLTM, YKT6, THAP1, BIRC5, SYAP1, GPI, MDM4, VPS53, YWHAH, CCNL1, SOX11, TPI1, U2AF1, ACAT2, TMED2, HNRNPAB, PHF3, BTF3L4, PRKDC, FAM32A, SNRPB, PAN3, SYF2, RPS16, DYNC1LI2, MAN1A2, CST3, GNAI2, VDAC1, FOS, MCM7, ZEB2, MT2A, MAP3K2, COMMD6, SLC39A6, CDH2, SH3BGRL, ANP32A, CUL3, ZC3H13, YTHDF2, DNMT3A, BRD2, FUBP1, TUBB2A, HP1BP3, SEC61G, HTATSF1, FKBP8, NMT1, CNOT6L, CCND2, SLIRP, RAPGEF2, RIMKLB, DLX2, ADRM1, CLTB, SRSF11, CCDC174, KIF21A, TCP1, RPS10, PSMD8, ZNF91, MARCKS, RBBP4, ZNF638, PCBP1, TSPAN5, MRPS15, SSBP1, FTO, ATCAY, NOP56, PHF21B, NUDC, ARX, PSMC1, SRRT, COPE, MEF2C, NDUFA12, PCNA, LDHB, HNRNPA0, PRDX1, CALR, SP9, WSB1, ACTR2, SREK1, HSPE1, OST4, FBL, TMEM160, RPL23A, ARF1, TSPAN7, SRRM2, PITHD1, DBN1, DDX39A, BASP1, PAK2, CFDP1, PDIA3, DYNLT1, HAT1, KIF5C, NREP, ANKRD36C, NDUFS6, PRMT1, SNRPD3, COPS8, DLGAP1, CDK5R1, CKAP2, KIF1A, BRK1, DDX5, PPP2R5E, TOMM20, RND3, PSMB3, RPS3A, MDH2, BEX1, GCC2, KHDRBS1, NDUFA1, HMGA1, HES4, RTN4, TMEM147, APEX1, SLC22A17, TAOK3, HSPA9, TMED4, LRIF1, RPS27L, YWHAQ, HSBP1, SUMO2, BTG3, RSRC2, BTG1, SRI, NEDD4L, BLOC1S1, TRA2B, ANP32E, STMN4, DYNLRB1, EIF5, KMT2C, CIRBP, CPEB4, RPS9, NAPB, UNC5D, SNRPC, SLBP, NKTR, FIP1L1, MOB4, ARL6IP1, MRPS34, LMO4, DPYSL5, C1QBP, MRFAP1, TIPRL, NDFIP1, LSM14A, DYNC1I2, ZNHIT1, BLCAP, GOLGA7, ERBB4, GNB1, WDR54, PET100, SLC1A3, RPS28, PPP4R2, COX17, CKS1B, P4HB, EVL, SERINC1, HMGN2, ROBO2, PNPLA8, SNAP25, APLP1, ARF3, MAP1LC3A, BUD31, DCTN2, POLR2I, RASA1, PPP1R17, CBX5, PPIG, PTPRZ1, FAM133B, EGR1, STRAP, PSMA2, SBNO1, DNER, PYURF, FABP7, ATRX, GGNBP2, LUC7L3, CSRNP2, MLF2, PSMB4, GUK1, MATR3
Column: mmc3.xlsx-all-Description_of_data
Caption: genes that were differentially expressed within at least one segment of the EN’s trajectory (**Data S2**)  Data S2. Differentially expressed genes within excitatory neurons of human brains or organoids, related to Figure 5

Paper: PMC10014309
